Paper: PMC10776753
Gene lists read by software from the paper's tables and supplementary files (Rummagene). Names were converted to human gene symbols, whatever the organism studied; row order is not kept.

Column: 41398_2023_2724_MOESM1_ESM.docx-8-Gene_Name
Caption: demographic and clinical information, including diagnostic procedures and clinical ethics, are presented in the **Supplementary Materials**  supplemental material
Genes (17): ADIPOR1 CACNG3 CHRM1 CRHBP DDX10 DIAPH1 EFHD1 GRB2 HTR1A NTRK3 PPARA SNPH SPRY4 SRC TIPARP TMOD1 YWHAZ

Column: 41398_2023_2724_MOESM1_ESM.docx-9-Genes; 41398_2023_2724_MOESM1_ESM.docx-10-Genes
Caption: demographic and clinical information, including diagnostic procedures and clinical ethics, are presented in the **Supplementary Materials**  supplemental material
Genes (11): ADIPOR1 CACNG3 CHRM1 CRHBP GRB2 HTR1A NTRK3 PPARA SPRY4 TIPARP TMOD1
